Paper: PMC5105243
Gene lists read by software from the paper's tables and supplementary files (Rummagene). Names were converted to human gene symbols, whatever the organism studied; row order is not kept.

Column: 12974_2016_Article_758.nxml--Gene_symbol
Caption: in LPS-stimulated cultures 191, 95 and 96 genes were differentially regulated between sexes at **3**  Most differentially regulated genes between sexes in each time-point (t × g alg.) in both cultures.The fold change calculated based on log 2 (menpost ‐ exercise – pre ‐ exercise) — (womenpost ‐ exercise – pre ‐ exercise)T2-T0MRVI1PDK4XISTTMEM106BCYorf15BIL8DNMT1KDM5DCCRL2FAM129BVASH1LDLRCCL4L1///CCL4L2CD69CDKN1CDICER1TNIP3OLR1KMOPTGESCXCL3RICTOREREGZC3H12CSKILCXCL10IL6OLIG2C7orf68CHMP4BJUNTNFRSF9HIVEP1HIF1APPP1R3BMARCH9AXIN2IER3CAPN2SPRED2DRAM1
Genes (38): AXIN2, CAPN2, CCRL2, CD69, CDKN1C, CHMP4B, CXCL10, CXCL3, CXCL8, DICER1, DNMT1, DRAM1, EREG, HIF1A, HILPDA, HIVEP1, IER3, IL6, IRAG1, JUN, KDM5D, KMO, LDLR, MARCHF9, NIBAN2, OLIG2, OLR1, PDK4, PPP1R3B, PTGES, RICTOR, SKIL, SPRED2, TMEM106B, TNFRSF9, TNIP3, VASH1, ZC3H12C

Column: 12974_2016_758_MOESM1_ESM.xlsx-Tabelle1-Gene_Symbol
Genes (302): ABCA1, ABHD15, ABHD5, ACSL5, ACTL6A, ADAM17, ADARB1, ADGRG5, AKAP7, ANP32A, APPL2, AQP9, ARRDC3, ATF5, ATP2B1, AXIN2, B4GALT5, BATF, BATF3, BAZ1A, BCL2, BICD2, BMF, BTG3, BUB3, C10orf95, C11orf71, CAB39, CALHM2, CAMKK1, CAPN2, CARS2, CASP2, CCNL1, CCR2, CCR3, CCRL2, CD44, CD69, CD80, CDC40, CDC42, CDKN1C, CEBPD, CFB, CFL2, CHD7, CHMP4B, CHST2, CLCN4, CLIC4, CNOT8, COX19, COXFA4L3, CPEB4, CRACDL, CREB5, CSF1R, CSNK2A1, CTSZ, CXCL10, CXCL3, CXCL8, CYRIA, DACH1, DDB2, DDIT4, DDX17, DDX28, DENND10, DENND5A, DICER1, DLST, DNMT1, DOT1L, DRAM1, DROSHA, DSE, DUSP1, DYRK2, E2F3, EBNA1BP2, ECHDC3, EEF2, EEF2K, EHD1, ELL2, EPC1, EPHX2, EREG, ERGIC1, ERLIN1, FBXO30, FCAR, FGD4, FLT1, FLVCR2, FMNL1, FNDC3B, FNIP2, FRMD4B, FSCN1, FUT7, G0S2, GPALPP1, GPR84, GRPEL2, GYG1, HEMK1, HIF1A, HILPDA, HIRA, HIVEP1, HMGCS1, HMOX1, HNRNPA1, HS3ST3B1, IER3, IFNB1, IL18R1, IL18RAP, IL6, ING1, ING3, INSIG1, IRAG1, IRAK2, ITGA5, JUN, KCNAB3, KCNK7, KDM5D, KDM6B, KIF1B, KIZ, KLHL15, KLHL22, KLHL8, KMO, KYNU, LAMB3, LDLR, LIMK2, MAP3K2, MAP3K8, MARCHF1, MARCHF9, MBD4, MBNL1, MCRIP2, MEGF9, MFSD2A, MIER1, MIS18BP1, MRNIP, MRPL14, MSC, MTF1, NAB1, NAMPT, NAP1L1, NAP1L2, NAP1L4, NARS1, NCOA4, NDUFAF6, NFKB1, NFKB2, NFYA, NIBAN2, NR4A3, NSUN5, NT5C2, OLAH, OLIG2, OLR1, ORAI3, PBRM1, PCBP2, PCID2, PDK4, PDLIM5, PER1, PHF21A, PIGV, PLAU, PLEKHA1, PPP1R12A, PPP1R3B, PRKD3, PRP4K, PRSS33, PRUNE2, PRXL2C, PSEN1, PSMD12, PSMG4, PTGDR2, PTGES, PTGS2, PXN, RAB5A, RAB8B, RAP1B, RAPGEF2, RBM22, RBPJ, REL, RFC4, RGS16, RHOU, RICTOR, RIF1, RIN2, RNASEL, RNF144B, RPS4Y1, RRM1, RSBN1, SAMSN1, SAP30, SCRN1, SDC4, SELPLG, SEPHS2, SERPINB2, SERPINB8, SGMS2, SH3YL1, SHMT2, SKIL, SLAMF7, SLC11A2, SLC38A1, SLC7A5, SMPD3, SOS2, SPAG9, SPATA13, SPHK1, SPRED2, SRC, SZRD1, TAMM41, TANK, TARDBP, TASP1, TBC1D2, TBC1D4, TBK1, TFAM, TGIF2, TLR8, TMED5, TMEM106B, TMEM170B, TMEM42, TNFAIP2, TNFAIP8, TNFRSF12A, TNFRSF14, TNFRSF9, TNIP1, TNIP3, TNRC6B, TPM3, TRA2A, TRAF1, TRERF1, TRIM25, TRIM27, TRMT13, TSC22D3, TTC3, U2SURP, UBN2, UPB1, URI1, USP1, UTY, VASH1, VILL, VPS35, WIPF1, WSB1, WTAP, XRN2, YY1, ZBTB25, ZBTB6, ZC3H12C, ZC3H6, ZCCHC24, ZDHHC3, ZNF148, ZNF195, ZNF25, ZNF337, ZNF644, ZNF654, ZNF697, ZNF766
